Source: Rummagene, which extracts columns of genes from supplementary tables. Genes are given as human symbols even where the study used another organism, and not in the table's order.

Genes (6): C6 C7 C2 C3 C5 C4A
Column: pone.0062472.s002.docx-12-Treatment_C
Caption: The water in the aquarium was preaerated artificial pond water (APW, Table S1 in **File S1**)  Supporting Tables. Table S1. Composition of artificial pond water (APW) and stock solutions. Table S2. Imidacloprid concentrations in water in 14-day experiment. Table S3. Imidacloprid concentrations in water in 21-day experiment. Table S4. Water characteristics in 14-day experiment. Table S5. Water characteristics in 21-day experiment. Table S6. Data on internal concentrations in 14-day experiment: Tr A. Table S7. Data on internal concentrations in 14-day experiment: Tr B. Table S8. Data on internal concentrations in 14-day experiment: Tr C. Table S9. Cumulative food consumption (leaf discs/G. pulex individual) in 14-day experiment. Value is corrected with number of mobile individuals in the beaker. Table S10. Cumulative food consumption (mg/G. pulex individual) in 21-day experiment. Nm denotes “not measured” in that time point. This is taken into account in the value in the next time point. Table S11. Lipid content of immobile Gammarus pulex individuals in the 21-day experiment and mobile individuals in the end of experiment. Table S12. Number of mobile and immobile individuals in the 14-day experiment. Cint A and Cint B denotes beakers which were used to sample mobile individuals and were not used for survival modeling. Table S13. Number of mobile and immobile individuals in the 21-day experiment. Table S14. Parameter estimates for different calibration data sets. Parameter estimates of stochastic death (SD) and individual tolerance distribution (IT) models based on fit using log-likelihood function or ordinary least squares fit.(DOCX)  Click here for additional data file

Paper: PMC3655172
